Paper: PMC12216427
Source: Rummagene, which extracts columns of genes from supplementary tables. Genes are given as human symbols even where the study used another organism, and not in the table's order.

Column: 41598_2025_8812_MOESM1_ESM.docx-0-Gene_Symbol
Genes (26): ACTB ADCY5 ADCY7 AFAP1 ANLN BOP1 CACNG4 CASR CDK1 CERKL COL4A6 DNA2 FGB H6PD KLHL11 KNTC1 LCAT PCK1 PGK1 RBL1 RGS16 RGS8 RPL22L1 SCN8A SDHA VCAN

Column: 41598_2025_8812_MOESM4_ESM.xlsx-Chicken_Heart-Unnamed_2
Genes (31): A2M AHSG ALB APOB APOC3 APOH CACNG4 CD109 CLCA2 FGB FGG HRG ITIH3 MT-ATP6 MT-ATP8 MT-CO1 MT-CO2 MT-CYB MT-ND1 PDE4B PLG RBP2 RGS16 RGS8 RHO SCN8A SLC13A2 SLC5A12 SLC6A19 SPP2 TTR

Column: 41598_2025_8812_MOESM4_ESM.xlsx-Chicken_Liver-Unnamed_2
Genes (49): ABL1 BORA CDC45 CDKN1A CENPI CKAP5 COL1A1 COL7A1 CTSG DDR1 EMILIN1 ERCC6L FGG HAUS3 HSP90AA1 HSP90AB1 ITGA2B ITGB3 KNTC1 LAMB2 LIN54 LOXL3 LPIN1 MASTL MMP14 MMP7 MRPL33 NCAM1 NCAPG2 NDC80 NEK2 NEK6 NUP153 NUP210 P3H1 PPP2R2D PSME4 RAD21 RBL1 RCC2 RPL22L1 SEC11C SPP1 STAG2 TAOK1 VCAN VTN WEE1 XPO1

Column: 41598_2025_8812_MOESM5_ESM.xlsx-Turkey_Heart-Unnamed_2
Genes (45): BUB1 BUB1B CDC45 CDK1 CDT1 CENPF CENPL CEP135 CEP250 CEP290 CNTRL CPAP DNA2 ERCC6L ESPL1 FOXM1 GTSE1 HAUS1 HAUS4 HEBP2 HMMR HMOX2 INCENP JUN KIF18A KIF20A KIF23 KIF2A KNL1 KNTC1 LCN2 MASTL MCM10 NCAPD3 NEK2 NUF2 PLK1 PLK4 PSMC3 SMC4 SPC25 TOP2A TPX2 UBC VTN

Column: 41598_2025_8812_MOESM5_ESM.xlsx-Turkey_Liver-Unnamed_2
Genes (44): ADAMTS14 AURKAIP1 CD44 COL12A1 COL14A1 COL4A1 COL4A2 COL4A6 DMD EFEMP1 FBLN5 GADD45GIP1 ITGA1 ITGA7 ITGAV KDR LAMA5 LRP4 MPHOSPH6 MRPL12 MRPL15 MRPL35 MRPL41 MRPL47 MRPL58 MRPS10 MRPS18C MRPS6 MRPS9 NID1 NTN4 OXA1L PPA1 PXDN RPL22L1 RPL38 RPP40 SDC1 SDC3 SEC11C SPCS3 THBS1 VCAN VWF
